Paper: PMC8933915 (part 5 of 7)
Source: Rummagene, which extracts columns of genes from supplementary tables. Genes are given as human symbols even where the study used another organism, and not in the table's order.

Column: 12935_2022_2542_MOESM1_ESM.xlsx-MCF-7-MET_vs_MCF-7_CTR-Unnamed_7
Genes (118): COQ2 REEP1 USP5 CCNE2 CDC45 SNRNP25 GINS2 NR4A1 CENPI PMP22 EXO1 RNFT2 S100A7 BRINP3 TCF19 NCAPG RUMY2 MKI67 TRMU TK1 SPC25 RUMY4 DOCK10 H4C3 HBA2 S100A8 TIMM50 BUB1 NCOA5 NR5A2 CLSPN GINS3 DDX39A DDIAS ELOVL4 SRM ZWINT S100A7A LMNB1 PCDH19 DEPDC1 GINS1 SLC25A25 NR4A3 PRKAR1B CEP15 TTC31 GAL NDUFA6 RUMY1 KIF4A FANCD2 PTPRG NCAPG2 TEX14 FNTB S100A9 NMU RRM2 TFF1 SPAG5 LRRN1 RUMY3 MCM10 GTSE1 TOE1 KIF14 ESCO2 POLR2E DLGAP5 MPDU1 E2F7 ADORA1 POGLUT2 CDC6 CDCA3 BIRC5 FANCA CDC25A EFEMP1 POLR1G E2F8 DDX56 PUS7L NCAM2 NDC80 FAABTP NT5DC2 SGK3 RBM14 SKP2 MMP16 RNASEH2A TIMELESS CDCA8 THBS1 DSN1 TOMM40 ARHGEF39 FAM111B KIF2C CNIH2 GUCY1A2 CCNF CCL2 FEN1 AADAT HMMR UHRF1 KIF20A POLE4 OLFM1 LANCL2 POLE2 RAB31 CRY1 STC1 BORCS7

Column: 12935_2022_2542_MOESM1_ESM.xlsx-MCF-7-MET_vs_MCF-7_CTR-Unnamed_13
Genes (176): SENP7 BTN2A2 ZNF516 BAIAP2L1 SLC6A9 GPR37L1 PSAT1 ANXA9 ERMP1 ABCG1 GDPD1 CLGN ASS1 CREBRF CEP295NL ZFAND1 TCP11L2 ACTA2 PHF21A CCDC186 AKR1C1 HERPUD1 PCK2 FAM171B CEACAM6 NUPR1 AGO4 GRIP1 DRAM2 RRAGD PCMTD1 ZFAND3 CHAC1 PER3 S100P PCDH1 CEACAM5 CLDN4 S100A14 FBXL20 TSPAN31 HMOX1 UGT2B15 GDF15 ZNF224 SESN1 NOA1 MAP1LC3B LMBRD1 CYP1A1 TPP1 SBF2 CCNB1IP1 CSKMT ATXN1 PNRC1 DYRK1B YPEL5 ASNS OGA CEP57 ERN1 SELENOP HYKK ENPP5 CD44 IGBP1 GABARAPL1 HNMT NR1D1 ZNF277 RAB29 RHOC FOXN3 MBNL2 KDM5B LDAF1 QPRT BTG2 DDIT3 GPNMB SEL1L3 PRSS8 CHD2 SLC48A1 LCP1 CLIC4 KLHL24 RNF152 C14orf132 TP53INP1 DIAPH2 TMPRSS2 VEGFA CSNK2A2 NOVA1 ENTPD1 C9orf85 ULBP1 BTN3A2 CLEC7A IRF2BP2 KDM7A HBP1 NTN4 EID3 SLC43A1 CREB5 BNIPL RFX3 CALCOCO1 EIF4A2 EPHA4 YPEL3 AKR1C3 ABRAXAS1 VAT1 PHGDH MR1 ZNF217 KLF7 BDKRB2 ABCC3 SLC49A4 SLC7A11 TRIM4 DDIT4 ME1 CD55 DTNA RHOQ LAMC1 TMC4 SLC35D2 PTCH1 PLD1 ACSL1 SLC46A3 CAPN2 JUND MXI1 CORO2A YPEL2 TMPRSS13 LETMD1 EDA2R ACSF2 PGM5 CDKL2 SPRY1 UCP2 PDE9A CCNG1 ZMAT3 GPR137B ADPRM DBP GPX8 EPAS1 NPC2 GSN CHST11 ELF5 RAP1GAP FBXL2 TTC39B PLXDC1 MAP1B ATF4 WSB1 JMY TPCN1 DUSP10 SYF2 HDAC5 OPTN

Column: 12935_2022_2542_MOESM1_ESM.xlsx-MCF-7-MET_vs_MCF-7_CTR-Unnamed_21
Genes (141): GINS1 NOP16 RUMY2 CDC25A TFIP11 KIFC1 MCM10 CCL2 TFF3 NDUFA6 S100A7 CBX5 GINS2 E2F2 ZWINT USP11 CENPN HMMR SPAG5 PRKAR1B BIRC5 SUV39H1 S100A7A BRI3BP MRPL49 STC1 FNTB IL20 DDX39A FBXO5 AADAT RUMY3 PTPRG HSPH1 POGLUT1 REEP1 RNASEH2A ESCO2 NR4A3 TOE1 PDCL3 TEX14 HMBS E2F7 LRR1 FANCD2 RUMY4 KIF22 NUBP1 NDC80 CENPI HMGB3 DDIAS CDC45 OLFM1 FAABTP UBE2S CEP15 TEX30 CENPF PSMC3IP SKP2 S100A9 TCF19 WDR62 GINS3 USP5 SGK3 NCAPG2 COQ2 SNRNP25 PLK1 MKI67 ARHGEF39 CRELD2 PMP22 EFEMP1 FEN1 RBM14 ATF5 RRM2 BRCA1 DDX56 GNL2 DSN1 RPA2 ADORA1 PADI2 E2F8 ELOVL4 SFPQ MPDU1 POLE4 DNAJA1 KIF4A TRAIP TFF1 NR5A2 SHCBP1 TIMELESS TIMM50 DEPDC1 LANCL2 CFB CCNE2 FAM111B POGLUT2 CLSPN LRRN1 CDCA3 NCAPG SPC25 S100A8 BRINP3 GUCY1A2 GAL CNIH2 TRMU MAD2L1 FTSJ1 BORCS7 TOMM40 UHRF1 GTSE1 PCDHGC3 PCDH19 LMNB1 KIF2C SFXN2 EXO1 NMU NUDC RTKN2 NCAPH BUB1 CDC6 MMP16 CCNA2 KIF20A CCNF NCOA5

Column: 12935_2022_2542_MOESM1_ESM.xlsx-MCF-7-GS_vs_MCF-7_CTR-Unnamed_1
Genes (685): GRPR MIA2 FYN NCKAP5 GPAT3 SLC39A14 SLC7A11 SLC43A1 CDT1 DTNA ARHGEF38 PRKCE ERLIN2 ASNS SMAD3 OSTC BMP7 RNF41 LZTFL1 PCDH1 SPATA2 DCP1B WIPI1 SPRY1 DPH6 TRIB3 ATP8B2 TMEM184A XYLB ERO1B ZMYM5 UBE2E1 ATP8B1 MATK BAIAP2L1 ARHGAP26 ALPK1 ZNF704 LRIG1 HSD17B12 LAMP3 ZCCHC7 WARS1 TNFRSF10B DENND6B NEIL1 ZNF223 MED21 THG1L PPIB SOS2 MOK LYRM9 PNRC1 TCEA1 GPX2 HSP90B1 ABCB6 SLC10A5 INPP4B CORO2A LCP1 CYFIP2 ABCC3 SPEF2 CCDC174 DYM AFF3 KLHL36 SFXN5 TKT RNFT1 FLVCR2 SLITRK6 HSPA6 XPOT EHD2 SASH1 EDEM1 RAB6A CECR2 DUSP4 TSPAN9 PRR15L CREBRF ALDH3B2 FOXJ3 KIAA0513 ATOSA RWDD2B AJUBA BLNK MOB3A RAD9A TMEM182 ZNF91 GPT2 ZNF140 INAFM1 KIDINS220 CREB3L2 CSRNP2 BEX2 BMP6 CYP4F11 SCD5 NCR3LG1 CNST POTEB YARS1 PRRT3 PYCR1 TMPRSS13 HLCS CREB3L4 MXD1 AP1S2 HMOX1 AUTS2 C9orf43 CARS1 PI4K2A NMNAT2 GPD1L KRT80 CYP1A1 CCDC170 HILPDA ARSG SLC35D4 SESN2 IGFBP2 SGMS2 ITPKC DNAJB4 ORAI2 BTG2 SRXN1 ZNF84 ZSWIM6 PIK3R1 TESK2 PCK2 EFHD1 WWP1 ACTG2 ADGRG1 HSPA13 RHBDD1 BCL2L1 SEC63 NAALADL2 PGD RFFL KIAA0040 TTC39B PRNP CBLB FECH GAMT TMEM116 SLC9A8 RNF144B GABARAPL1 KRABD4 ZNF416 SPATA6 ATP9A SH3GL3 EYA4 BEST1 RPS9 ABCC11 BBOF1 RBM3 HOXB9 ZNF850 EPHA4 CDKN1A HDAC7 FOXP1 SCARA3 RAB36 YPEL2 DCP2 ARFGAP3 KLF7 PDE4B NUPR1 CDKL5 CEBPB RUNX2 HSPG2 YPEL5 IFRD1 TRIM8 ERICH2 ZFP36L2 SLC25A23 SPRY4 COQ8B NOB1 SLC7A8 FOXO3 ZNF429 ZNF430 PTK2B ANXA3 KDM4A STK40 SLC35F6 PACSIN2 SFXN2 SLC25A37 CDK2AP2 TES ZNF277 CAMK1D PDIA6 CBX4 SSPN NIPAL2 CLGN SH3BP2 ZNF490 NUCB2 NR1D2 TRIM4 ZNF567 ZNF473 ERN1 FLRT3 TUBE1 PRKCZ PDGFRL ATXN1 SLC39A6 MXI1 BHLHE40 LMLN C17orf58 EID3 MAP1LC3B CYBRD1 ENPP1 JUND ADPRHL1 VAMP2 PLEKHG1 GCDH TFF3 FAM117A VEPH1 ABHD2 RAP1GAP ZNF26 SLC7A1 CALR PTTG1IP SLC25A27 LTBP4 SLC20A2 CFTR H2AC15 IKBKG GAB2 IER5 EXT1 SEL1L BAIAP2 PRSS16 ELP2 PER2 ZNF727 VEGFA NT5C2 DNAJB9 SELENOM CRY2 GLMP FAM86B2 ZNF780B NRIP1 NPNT TCTA HPS4 ZNF358 FAM167A CDV3 FSD1L FBXO32 MAPRE3 TM4SF1 MICAL2 FICD CHAC1 ZNF740 PDK1 ATRNL1 GCLM ATP2C2 WLS NIBAN1 FADS3 CDK14 RRAGD SFMBT2 PDE4D HOOK2 DUSP16 FBXO16 TCAIM ERRFI1 BCL6 MAPRE2 ZFP90 PEG10 FAM171B GPNMB CRABP1 FOSL1 MYO1B LIPH PARP8 MAP4 EEIG1 SLC25A39 TEX19 SLC48A1 IARS1 MDM4 PTCH1 SPIRE1 REPS2 CREB5 ZNF664 GADD45A RAP1GAP2 TMEM150C PHGDH COBLL1 ALDH6A1 SLC16A9 MRGPRD AARS1 TMEM67 YPEL1 PRKCH EEF1AKMT3 ZNF268 JDP2 DBN1 SCPEP1 SOX4 PMAIP1 CDKL2 NFKBIL1 BBS1 JMY TP53INP1 SNTB1 BRINP2 STX5 TMEM37 DENND11 CLIC4 PDIA4 ABCC5 FAM174B GLB1L ZNF98 CDKN1B EHF PHACTR2 ZNF85 CPEB4 SLC25A29 SQSTM1 CRIM1 FLCN PIGL MCOLN3 TUBA4A TMEM39A ZBTB21 EPHX1 ULBP1 FKBP2 GDF15 ELL2 BDH1 CAMK2B CBS PLEKHH2 GRINA NCOA7 ZNF275 MPPED2 HINT3 ABHD4 SEC24D PTPRJ CCT6B SERINC5 SHMT2 MTHFD2 RNF185 ABHD11 HYOU1 PRAG1 DCBLD2 SDC2 ERMAP TOM1 ABAT MAMLD1 RNF125 STC2 RNF24 ZNF419 FNDC3B EFCAB13 RPS3A MTMR7 R3HDM2 HK2 UGDH SPRED2 HSPA12A PIM1 MANF ATF4 LETMD1 ASS1 SLC29A2 RUSC2 PXK SLC7A2 ECE1 AMN1 LRRC8D C6orf141 RAB39B GLI3 CREG1 GRPEL2 PPP1R15A ATF3 NEDD4L TJP2 TSPYL2 PAG1 SLC67A1 PPIL6 ZNF141 PER3 POTEE PRSS8 NEU1 NDRG1 REEP6 ELAPOR1 TMEM231 TMEM209 CDON AGBL5 DMGDH TCEA3 ACSS1 KCNQ5 LRRC8C RHOQ PDIA3 SLC35E2B CEBPG IDS CNPPD1 TNS2 NLE1 MBD6 CACNG4 ZNF493 ZNF160 AGR2 TRIM16 DPP7 MBOAT1 RIT1 OSBPL6 XRRA1 ST6GALNAC2 TAOK3 PRKAA2 LMO4 STOX2 TMCO4 IL17RE TMEM45B NQO2 SLC33A1 RGCC PDGFA ZNF227 SGK3 ABRAXAS1 TBL1X DEPDC4 KDM5B LRRN1 ARRDC3 HIPK2 FBXL16 ZNF326 ATG13 LIN7A MCMDC2 CEP57 LSM14B PRKCA DET1 TRAM1 BCAM HDLBP SERP1 IFT140 NR1D1 DLX5 PHYKPL ULBP2 CNNM2 ZBTB3 MAML2 RAB30 FNIP1 ACKR3 SLC31A1 LPIN2 CCDC110 CIART DNAJB5 TBC1D8 SORBS3 GNAI1 GRB10 EIF3L OSR2 USP54 MAN2B2 ACSL1 CCNJL MAP3K12 UAP1L1 CALCOCO1 PLA2G6 TXNRD1 SLC9A1 TSC22D3 SLC2A11 ZNF460 SARM1 STEAP3 SPATA7 ARSD ETV5 CNKSR3 PRKAR2B TNS3 UNC93B1 ZNF396 DNAJC4 MACC1 SGTB HSPA5 ANKRD11 GZF1 SLC25A45 FBXO25 SLC1A4 DEPTOR TMEM238 LPP ABCA12 FYB2 SLC1A5 TCTN1 PLEKHA6 HLA-E DNAJC3 RERG C14orf132 OSGIN1 ME1 GRIK3 HERPUD1 CDNF SRPK2 ACADS MAP1B RNF187 SENP8 CYP4V2 AKR1C3 TPCN1 MEF2A CRELD2 UBE2H AKAP9 TCP11L2 CD55 SIL1 B4GALNT1 GAB1 TMEM50B ITM2C POTEJ TEF AHNAK ZC3H12C GPR143 SULF1 SUSD6 CABYR SMIM14 PARM1 PLEKHG4 LCA5L MRPS27 IL6R STXBP5L ZFAND1 KDELR3 AAK1 PSAT1 GPX8 MYADM ERBB4 ARHGEF2 ANKAR CHID1 ZNF568 POTEF ARMCX3 KDM7A CLN6 SESN3 DNAJB11 SGSH TMEM229B DCAF5 TMEM154 LDLRAD3 SLC6A9 PGPEP1 DDIT3 LHFPL2 DDIT4 JUN FHL3 ZNF716 ABCC2 TRANK1 CCNG2 DYRK1B ADGRE5 ST8SIA4 AKR1C2 THRB SDF2L1 SYVN1 SEL1L3 BGN RORA GTF2IRD1 GTPBP2 NRSN2 HDAC5 SLC25A36 SLC43A2 SLC38A6 EDA2R NPY1R TARS1 ZNF76 AKR1C1 CLIP4

Column: 12935_2022_2542_MOESM1_ESM.xlsx-MCF-7-GS_vs_MCF-7_CTR-Unnamed_7
Genes (281): COX7B FBH1 NDUFAF4 PGAM1 DNAJC9 IARS2 TAF5 C11orf91 MMP13 HMGN3 EMC6 POLR2L HSPE1 FAM174A CKS2 CLP1 DNMT3B UBL5 TRAM2 S100A13 TRAPPC4 IFIH1 MRPL36 SRGN S100A8 NDUFB1 TRMU DEPDC1 GMNN H2BC14 ATP6V0A4 SNRPD3 PDE4D MRPL51 RUMY2 CMC2 TOP2A PTGDR2 SUPT20HL2 MRPS17 GTF2H5 ZNF106 UQCR10 FRK ASPM PPP2R1B H4C3 HMMR ACACA SELL CCL7 RUMY1 KIF18B ADORA1 GEMIN7 SYTL5 PLOD2 SAMHD1 B3GLCT PPP1R12A MRPS12 CCT6A GULP1 EEFSEC ID2 CCNA2 SRSF7 RAB34 MYL6B GNL2 S100A9 CDC20 SMAD7 CDKN3 EXOSC9 KNSTRN NT5DC2 TIMM50 KCNN4 TTI2 TRAPPC12 SOCS2 PCDHB16 NMU EMC8 ARRDC4 FUS PIEZO1 SMC2 PIN4 ZDHHC6 SHCBP1 HIGD1A CASTOR2 CTNND2 ATP2A3 CD59 RUMY3 S100A7A TUBGCP3 MELK BIRC5 CCNE1 DLGAP5 NDUFB6 CCM2 SNRPD1 FEN1 KIF14 TASOR SMPDL3A TMT1A PSMA4 HOMER1 VRK1 BCL2L15 MICOS10 MUCL1 NSUN2 RUMY4 PTPRG TENM3 INSYN1 VTCN1 TMA7 ZC3HC1 BRINP3 DNAJA1 CENPW FBP1 CSTA POLE ID1 GTF3C6 PSMB3 ZWILCH POLR3G MMP16 IER3 CUL3 INTS6L TBC1D3K PGP SAP30L CFB MCM10 PHTF1 FAABTP NUBP1 LSM1 GAL C9orf40 ANKLE2 SNRNP25 MLKL ATXN7L3 ELOVL6 SNRPG TECTA KIFBP NDUFA2 LDHA PRKCD LXN DNAJB11 AMD1 PLBD1 PABIR2 IER2 CRKL KCNK2 FAIM CHCHD1 CHUK RCN2 LBR NDUFAF5 SERTAD4 PCDH19 KPNA2 NOP10 SEPTIN4 ITFG2 KIF20A SKP2 MRPL16 LTV1 USP47 RANBP1 TM2D3 FLOT2 FABP6 KRT27 MALSU1 CLSPN SLC6A14 PPP1R10 TDRD15 BUB1B PRAMEF2 MYLK4 SMAD6 ANAPC7 ARPC1A DEPDC1B UBE2C DYNLL1 SCIN OR5AU1 SNED1 POLR2H HPGD FLOT1 ELOB CLEC7A PLK1 CLEC3A PKIB LTO1 CENPF TEX14 LTBP1 KNTC1 NR4A3 HSPBP1 PSCA FASN WDR12 NEK2 DHX15 SACK1D POMP EDRF1 ID3 LAMTOR5 PDCL3 TRMT10C PCP4 P2RY2 GCA PCDHB4 TXNIP JAZF1 FAM151B MALT1 SPINK4 SLC10A1 DIAPH1 PHLDA2 MRPL20 JPT1 NUP205 TEX30 TCF3 BASP1 CALML4 SUV39H2 APAF1 TRAPPC1 NOP16 PCNA LY6G5C S100A7 POP5 CCNB1 AURKA FGF9 SPAG5 UQCRFS1 C1QA CCNB2 KIF23 CRYZ CRY1 CFAP298 RNF145 ITPRID2 SUSD3 MAD2L1 SLC12A2 PTTG1

Column: 12935_2022_2542_MOESM1_ESM.xlsx-MCF-7-GS_vs_MCF-7_CTR-Unnamed_13
Genes (436): TRIM4 MXD1 CDV3 ZBTB21 JDP2 TEF CDT1 RNFT1 ADGRG1 TSPYL2 NPC2 PMAIP1 PER1 SLC25A37 ERMAP JUN ZNF473 NEU1 SPEF2 ELL2 ZNF493 ERO1B KCNK5 POFUT1 MAP1B SGTB ACKR3 SPRY4 ZC3H12C TUBB3 LIN7A ARHGAP26 MIA2 DTNA MAPRE2 AJUBA GP1BB LRRC8D PIK3R1 KCNQ5 COBLL1 DDIT4 RNF41 THG1L WARS1 ANXA3 GPAT3 FNDC3B SLC2A11 PLEKHG4 SLC16A9 DCBLD2 FLRT3 NT5C2 EXT1 PRKAR2B CBS ATF4 DBN1 ATP9A PARP8 LZTFL1 ZNF160 PGPEP1 EDEM1 NUPR1 SOS2 ATXN1 FAM117A CBLB RORA AKR1C3 SERP1 LIPH PRKCZ HYOU1 SLC7A8 CLGN GMPPB DEPTOR PRSS8 STEAP3 LMCD1 CLIC4 ERLIN2 ALDH3B2 LRIG1 ACTG2 AKR1C1 BAGE5 PRAG1 ABAT PLEKHA6 CACNG4 SYCP2 POTEF CYBRD1 TMEM238 INAFM1 KDELR3 CSRNP2 MATK SPRED2 LTBP4 ATP2C2 PACSIN2 YARS1 SLC31A1 ELAPOR1 UGDH SFMBT2 ASNS MDM4 SHMT2 NEDD4L SEC63 CCNB1IP1 SLC7A2 RFFL ZNF91 CDKL5 PDIA6 SLC6A9 PDIA4 GZF1 CD55 PCK2 TCTN1 NOB1 SESN2 MAP3K12 INPP4B LAMP3 TCEA1 ZNF419 DUSP4 SGMS2 CDNF EPHA4 SFXN2 ZNF490 TCTA PTPRJ PNRC1 NCR3LG1 FNIP1 NRIP1 EFCAB13 KDM5B CYP4F11 OSTC BMP7 SLC7A11 MANF MAML2 MTHFD2 OSGIN1 HSP90B1 XRRA1 LETMD1 PDE4D DLX5 PLEKHG1 XPOT TMEM116 TUBE1 ABCA12 THRB RAB30 EPHX1 ARMCX3 CNNM2 SLC48A1 DNAJC3 EDA2R SULF1 RIT1 PER3 NRSN2 MEF2A PI4K2A SCARA3 ERRFI1 PLSCR3 CREB5 EID3 GRB10 KDM4A BBOF1 ME1 CDK2AP2 EHF PLEKHH2 CYP1A1 CLN6 TARS1 SLC25A45 RUNX2 FYB2 C17orf58 FECH ARFGAP3 STK40 DEPDC4 RAP1GAP IL17RE PSAT1 TXNRD1 ETV5 PDIA3 MOK NR1D2 SNTB1 RAB39B GPT2 NPNT CEBPG RBM3 JMY ANKRD11 MBD6 SLITRK6 SGK3 PRKCE AARS1 PRKCH RRAGD CCNJL ZFAND1 TES TRIB3 TMEM50B SCD5 ZNF85 BCL2L1 RAP1GAP2 TNS3 LRRC8C TUBA4A ASS1 GPNMB TMEM154 SLC1A5 REEP6 RWDD2B HIPK2 BHLHE40 TKT ZNF716 TNFRSF10B AUTS2 BCL6 SLC39A14 DYM ZNF664 SARM1 CRELD2 OSR2 ULBP1 TM4SF1 FBXO16 YPEL2 MAP4 ENPP1 ZCCHC7 PXK ABCC3 MBOAT1 TRAM1 ZNF460 CHAC1 AFF3 ERICH2 SPATA6 EEIG1 SPRY1 PRNP TP53INP1 FAM167A TMEM39A DET1 PTCH1 CREBRF TBL1X LDLRAD3 HSPA13 TRANK1 PDK1 MACC1 GRIK3 WDR45 DNAJB9 ST6GALNAC2 SLC35F6 KIAA0513 IARS1 STXBP5L ZNF277 ARSG TFF3 PHACTR2 GRPR ST8SIA4 TMPRSS13 FICD TMEM209 DYRK1B CARS1 SLC1A4 EHD2 NQO2 SRXN1 SPATA7 CBX4 TSC22D3 MPPED2 HSPA5 ZSWIM6 CSKMT HDAC5 AGR2 HMOX1 TNS2 UBE2H CDON CREG1 ATP8B2 ARSD SYVN1 HSPA6 NIBAN1 CERS1 RNF187 ABCB6 CCDC170 KLF7 COQ8B CDKN1B ZNF416 CALR SLC39A6 ZNF275 PRSS16 CHID1 NCOA7 ATF3 RUSC2 KRT80 RHOQ TMEM184A TMCO4 SIL1 BGN NAALADL2 UNC93B1 HOOK2 ZFP36L2 ECE1 ZNF704 SASH1 ERN1 NMNAT2 ZNF674 MYADM NIPAL2 ELP2 FOXP1 FBXO32 SUSD6 PPARD SDF2L1 ABRAXAS1 PTGER3 EIF4A2 DDIT3 SLC25A36 SEL1L STC2 CCNG2 SEL1L3 MCOLN3 RNF125 GPR143 ABHD2 MRPS27 PRRT3 FHL3 SEC24D IL6R VEGFA DEFB109B GABARAPL1 NR1D1 GTF2IRD1 CORO2A LPP SERINC5 DNAJC4 PGD GDF15 DYRK3 PHGDH GADD45A CDKN1A DENND11 EFHD1 BEST1 BAIAP2L1 ZNF84 SLC7A1 LHFPL2 FKBP2 NUCB2 ARHGEF2 DCP2 BAIAP2 RERG TSPAN9 CREB3L2 CEBPB SLC43A1 CEP57 NCKAP5 KIAA0040 MSTO1 GAB2 SIM2 TMEM45B ORAI2 PDGFRL ZNF567 RAD9A AKR1C2 SH3BP2 TMEM150C HERPUD1

Column: 12935_2022_2542_MOESM1_ESM.xlsx-MCF-7-GS_vs_MCF-7_CTR-Unnamed_21
Genes (72): CFB NR4A3 DYNLL1 FASN TAF5 CCNB2 TEX14 FLOT1 AMD1 KCNK2 PTTG1 RUMY3 CDKN3 FAABTP PLBD1 GCA CLEC3A EXOSC9 TXNIP CDC20 ARRDC4 SLC6A14 TMT1A PCNA CCNB1 KNTC1 AURKA SPAG5 SRSF2 VTCN1 FABP6 UQCR10 LXN S100A9 ID1 S100A7 S100A8 ID2 BIRC5 CMC2 MRPL36 RUMY2 EDRF1 PCDH19 LAMTOR5 ADORA1 DLGAP5 FRK DNAJC9 NOP10 ID3 RUMY4 CKS2 CASTOR2 PTPRG FEN1 MUCL1 HPGD NMU KIF14 SAMHD1 CD59 PPP2R1B BRINP3 RUMY1 LDHA PSMB3 INSYN1 SMAD6 IARS2 S100A13 TRMU

Column: 12935_2022_2542_MOESM7_ESM.xlsx-2-DG_MET_GS-TAC
Caption: constructed. These give the number of intersected DEGs in the MDA-MB-231 (Fig. 6a) and MCF-**7**  Additional file 7: Table S2. Lists of intersected DEGs in MDA-MB-231 cell line determined by TAC or SAM and displayed in Venn diagram (fold changes of ± twofold; p-value < 0.05)
Genes (147): SPRY4 HSPA5 UFM1 SERTAD1 EIF2S3 EGR1 S100A6 AGTRAP PPP1R15A IRF9 TMEM156 DUSP10 EPAS1 DUSP5 PMAIP1 CBLB AP1G2 IGFBP7 ARRDC3 IL1A ZFP64 RNH1 MCL1 SERPINE2 KLF6 DUSP1 OS9 TGIF1 FHL1 DBNDD2 LHPP IRAK2 CREBRF DNAJB9 SLC16A1 EPHX1 DUSP6 SRPX2 HSP90B1 MXRA7 STING1 ACSL5 GLIPR1 MAP3K7CL ABTB2 P2RX4 DALRD3 IGFBP6 JUN SEL1L3 CASP4 HBP1 SEC31A EPGN CDKN1A GADD45A UBA1 ADGRG1 ZBTB43 ELL2 MMP14 RALGDS THSD4 LAMC2 ERO1B TIPARP BHLHE40 ADTRP IL1B TMEM71 TNFAIP3 CTSB NOG PKM PLAAT3 TIMP1 CSF3 REPS2 JUNB RPS6KA2 SERPINE1 IFI16 CALCOCO1 PTPRE POLD4 JUND CLDN12 ZFP36 TRIB1 B3GNT5 SLC2A3 SLC2A14 GSN HLA-E LRIG1 CRELD1 HES1 SGK1 DUSP4 RBCK1 OAF SAT2 CREG1 TPP1 TCP11L2 YPEL5 SHANK2 ESAM H6PD LAMB1 KLF4 SAT1 NDRG1 CST3 KDM4C FOS GYPC ANXA6 ABCC3 VEPH1 HLA-A PHLDA2 COL6A2 SEMA4B PLAT LRRC8A R3HDM4 PITPNM1 CLIP4 ZEB1 GRAMD1A TNFSF15 IER2 SLC48A1 GRN CHST11 STAT2 ORAI1 PDLIM5 HLA-B HERPUD1 PTK2B BCLAF1 STC1 FBXO32 RIPK2 ASS1

Column: 12935_2022_2542_MOESM7_ESM.xlsx-2-DG_MET_GS-Unnamed_18
Genes (27): CCNA2 ABHD3 RNF220 DARS2 ARHGEF39 ATAD2 SKP2 H2AC15 PPME1 CDCA2 LTV1 BLM MCM10 ARHGAP11B DNA2 PHF20L1 H2AC4 MCM6 FBXO5 PRPF39 PHLPP2 HELLS POLE2 H4C1 POLA1 TTF2 CRLF3

Column: 12935_2022_2542_MOESM7_ESM.xlsx-2-DG_MET_GS-SAM
Genes (141): HLA-B SAT1 CALCOCO1 CTBP2 TCP11L2 CTSB IL1A GLIPR1 NDRG1 ASS1 SLC2A3 HERPUD1 FBXO32 HBP1 TGIF1 KLF6 COL6A2 ADGRG1 DBNDD2 LHPP R3HDM4 IER2 ZBTB43 ZFP36 TMEM156 EGR1 BACH1 IRAK2 ARRDC3 CREBRF WWTR1 DNAJC4 ELL2 DUSP10 MXD1 KDM7A PDLIM5 LGALS3BP TNFAIP3 LDAF1 TRIB1 ABCC3 CBLB GADD45A JUN IGFBP7 CAPG MCTP1 ANXA6 ZFP36L1 OAF JUND LGALS3 IRF9 DUSP5 RALGDS HSP90B1 DALRD3 SEL1L3 H6PD DNAJB9 OS9 ACSL5 IFI16 AP1G2 EPAS1 MXRA7 CREG1 BDH2 MYOF SGK1 RNF19B STAT2 CD9 CDCP1 MMP14 CST3 GYPC HLA-E GRAMD1A RPL27A RHOB DUSP6 PRSS3 SERTAD1 ERRFI1 SLC16A1 UBE2L6 LAMB3 G0S2 STING1 TPP1 RIPK2 FHL1 DUSP1 B3GNT5 POLD4 CTH PLAAT3 KLF4 NIPAL3 TIPARP SRPX2 MCL1 ATG13 PPP1R15A SIL1 GRN EIF2S3 SPRY4 NOP53 P2RX4 STC1 HES1 SHANK2 PNRC1 GLRX SERPINE2 CLDN12 PLAT TIMP1 HLA-A PTK2B CHMP2A S100A6 UFM1 YPEL5 ERO1B ABHD14B RING1 PHLDA2 GMFG UBA1 SLC2A14 ABTB2 SERPINE1 TMEM71 HSPA5 TNFSF15 BHLHE40 LRRC8A

Column: 12935_2022_2542_MOESM7_ESM.xlsx-2-DG_MET_GS-Unnamed_56
Genes (5): POLE2 ATAD2 H4C1 CRLF3 H2AC4

Column: 12935_2022_2542_MOESM7_ESM.xlsx-2-DG_MET-TAC
Genes (76): TMEM158 CALB2 TNC KLF7 YPEL3 MGST3 TMEM143 NR1D1 LGALS3 WWTR1 CA13 CDCP1 SEC24D MCTP1 VPS28 ABHD14B CDA CUL7 PLEKHA6 QPCTL SIK1 LRMDA RNF19B TAPBP ZER1 CTSD CCNG2 LRRC41 GMFG SLC25A23 IRF2 PTPN14 FHIT SH2B3 NECTIN2 MTMR11 TPBG ZFC3H1 PAQR5 DYSF HEBP1 CREB5 KDM7A AKR1C3 FLNA BBS9 MYC ELOF1 KCTD13 IL1RAPL1 WIPI1 IL31RA CD9 PPP2R5B IER3 RAC2 SNCAIP VAMP2 SDC3 EXD2 MAGED1 DNAJC4 RUNX2 LRP10 ABCA3 GLRX ARHGEF3 TXNIP BHLHE41 SLC20A1 LOXL1 FURIN RFX3 CD276 AKR1C1 PNRC1

Column: 12935_2022_2542_MOESM7_ESM.xlsx-2-DG_MET-Unnamed_14
Genes (25): DCLRE1A MICALL2 CAVIN2 POLQ ZNF780A PRIM1 METTL25B BRCA1 CHMP7 AFG2A DRC4 ZNF594 VPS13C ZNF530 JAZF1 FAM25A CHPT1 OGDHL IFT70A ASAP3 MT-ND6 SIDT1 MYBL2 ROR1 NCAN

Column: 12935_2022_2542_MOESM7_ESM.xlsx-2-DG_MET-SAM
Genes (51): LTBP4 BBS9 IRF2 CALB2 SELENON CREB5 PLAG1 MTMR11 SLC25A23 AKR1C1 AKR1C3 MAGED1 TTLL3 CRAT MYC PAQR5 HEBP1 KLF7 THSD4 PLD3 MGST3 CUL7 CTSD VPS28 HSPB2 TMEM158 ARHGEF3 LRP10 TXNIP PML PROS1 IER3 ZER1 LEMD2 IL1RAPL1 KCTD13 ANG SNCAIP RAC2 SDC3 CDA LRMDA NR1D1 SEMA4B FHIT LOXL1 S100A13 TAPBP SLC20A1 YPEL3 DAB2

Column: 12935_2022_2542_MOESM7_ESM.xlsx-2-DG_GS-TAC
Genes (140): FBXW5 GSTO1 LURAP1L FBXL2 TMEM87B RUSF1 SLC6A9 SYT1 CORO2B STAT6 STUB1 SLC2A6 PLEK2 NHERF2 CDK2AP2 CYB5D1 DRC8 RGL1 LRRC20 SIL1 ATG2A ARRDC1 STEAP3 DNTTIP1 MMP1 SERPINB8 PGLS FLCN VCF1 HEY1 ANXA3 DNAJC3 MILR1 PDE2A FAM167A ARSD PXDC1 MYEOV CTH SLFN5 TMEM63A MSLN RING1 PDIA6 SPATA20 SASH1 ABLIM3 C19orf33 PLXNA3 KRTAP2-1 TINF2 LOX WDR55 HDAC9 SLC39A14 FGF5 SLC52A2 TGFB1I1 AHNAK2 MYO1C GATD3 PYGB ANOS1 FKBP2 TRIB3 LCA5L VPS11 DAP SLC3A2 BORCS7 RAB6A PCED1A PARVA KRTAP2-2 YIF1A DNASE2 RGMB PAX8 WSB1 PTPRB ROBO4 CITED2 PDIA4 CTSS SHARPIN PLPP5 EMP1 CRELD2 TMEM50B OGT ADAMTSL1 AKAP12 STX3 SPOCD1 CHAC1 NR1H2 ANTXR2 RHOB MCFD2 NBPF1 ENTPD7 ARMCX3 CAVIN3 NAALADL2 CTBP2 WARS1 PTPN22 BLZF1 TMEM171 FNIP1 VEGFA RAB33B SYS1 HYOU1 MEI1 MANF CDC42EP2 PSORS1C1 PODXL PLXNA2 CLMP PHYKPL TSC22D1 TGFBR2 ARHGEF2 TES TM4SF19 COPA EVC ARPC1B PCK2 STK4 CYTH2 TMED3 ATP6V0A4 SFXN3 SLC1A4 SDF2L1 GFPT1 PRSS3

Column: 12935_2022_2542_MOESM7_ESM.xlsx-2-DG_GS-Unnamed_13
Genes (24): AGPAT4 CDKN3 TAF5 TBC1D31 WDR17 TIAL1 NUP155 RUVBL1 H2BC14 ATP6V1E2 ANP32E RUMY4 MYPN NMU MS4A4E ASTL TMEM167A MASTL BAHCC1 SNX5 PSMD1 PREX1 FRRS1 AS3MT

Column: 12935_2022_2542_MOESM7_ESM.xlsx-2-DG_GS-SAM
Genes (207): CASP4 BCL7B RNF103-CHMP3 RGMB CTSO PLPP5 MAP2K7 NEDD4 EPS8L2 TMCC3 MVP MANBAL RGL1 SLC48A1 VPS35L PTPN23 GSN STX3 GSTO1 KRTAP2-1 ORAI1 TMEM171 LURAP1L PARVA PSORS1C1 CAVIN3 TRAM1 ITGA2 PYGB NR1H2 ME3 CYB5D1 BORCS7 FLCN DNAJC3 WDR55 CITED2 DUSP4 MCFD2 PDCD1LG2 MMP1 SEC63 EVC FNIP1 PITPNM1 STEAP3 ESAM ATP6V0A4 SERPINB8 CORO2B RNF126 ZEB1 MILR1 EPHX1 BLZF1 RPS6KA2 NUCB1 ADTRP LOX NAGK SFXN3 FAM167A TMEM43 NHERF2 PSAP GFPT1 KLF2 ABLIM3 PRSS23 TINF2 SLC10A3 PGLS SSR1 ADAMTSL1 SLC1A4 RBCK1 SPATA20 PDIA3 ARMCX3 CRELD1 LRIG1 CDC42EP2 EVI2A GATD3 MEI1 IGFBP6 MALL ARSD CD44 FBXW5 EHD4 ARRDC1 C12orf57 SHISA4 PXDC1 EDN1 ENTPD7 WDR45 PTPRB ZNF33B MKNK1 ATG2A SNAI2 SASH1 HYOU1 CLIP4 FGF5 TSC22D1 DNTTIP1 SLC2A6 PLEK2 ANTXR2 UPP1 NMNAT2 TRIB3 CRELD2 SUN1 PKM TES RETSAT SUMF2 LZTR1 EPS15 GBP3 SSR4 AHNAK2 HDAC9 HSP90B1 PODXL CMKLR2 SPX SLC39A14 MSLN COPA VEPH1 CD151 PDIA6 VPS11 LAMC2 RUSF1 PDE2A DAP LAMB1 PYCR1 MANF PARP3 NME6 GPR108 ARHGEF2 SHARPIN MYO1C TRIM4 CDK2AP2 NABP1 STX5 CAPN1 ANXA3 TMEM87B SLC16A1 WARS1 ZNF160 LGALS8 PRNP SLC52A2 SLC3A2 SQSTM1 FKBP2 AKAP12 PAX8 TGFB1I1 SH3KBP1 CHAC1 CTSS AMIGO2 PHYKPL OGT TGFBR2 PCED1A LRRC20 SLC6A9 CCRL2 TUBB6 KDM4C ROBO4 VEGFA MAP1LC3B MXD4 PPFIBP1 PDIA4 CDKN1A ZFP64 NRP1 MROH1 EMP1 HEY1 P4HB KRTAP2-2 ARPC1B C19orf33 STAT6 SPOCD1 SEC31A SESN2 NBPF1 PTPN22 NPC2 TRIM8

Column: 12935_2022_2542_MOESM7_ESM.xlsx-2-DG_GS-Unnamed_41
Genes (7): PPME1 TAF5 MNS1 H2BC14 HELLS SNX5 DARS2

Column: 12935_2022_2542_MOESM7_ESM.xlsx-MET_GS-TAC
Genes (156): PROCR UBA6 TMED4 YPEL2 GPI CFB PLAUR GABARAPL1 TM4SF1 ST3GAL1 MTMR3 CLK4 CDC42EP4 PELI2 DDIT4 SQOR RYBP ITPRIP SRPK1 CXCL2 MXD1 PTH1R ATF3 ATG13 NAMPT ZNF277 LAT2 PRKAR1A POLR1D HSD17B7 KDM5B UPP1 NEU1 GSTM3 SDC4 PLEKHO2 VGLL4 RRAS FBXO8 ICAM1 HK1 CEMIP2 AKR1B1 MYOF SERPINA1 CXCL8 PARM1 AP4M1 UBALD2 BRK1 BCL6 SOD2 C3 ERRFI1 BCL7A IL6 LMBR1L DPYD ENO1 ATP6V1F PRKAB2 MYO9B IL1RAP SNAI1 SLC25A37 LRRC58 G0S2 PLK2 SAA1 ADAMTS1 PVR PPP1R3B IDH2 PABIR3 CETN2 SQSTM1 NR4A2 DXO STAG2 RPS25 ITGAM PGK1 HES7 SLC2A1 ERN1 ADK PIM1 UBE2H EFR3B C1S MZT2B CCN2 CTSH MAFF NOCT AIP MAPRE3 GSTM4 NIPAL3 IFI6 PPM1B WDFY2 PELI1 TPM4 SERPINB1 MBNL2 TBC1D15 ELP2 CD68 FGD6 LCP1 BET1L NFKBIZ UBE2L6 DDIT3 ADM CXCL1 SLC43A1 PTPRJ AREG IER5 DGKD TENT5C BAMBI B2M ALDH7A1 EAF1 LDAF1 PTX3 CXCL3 ASB1 CSRNP1 APLP2 ARFGAP3 SRGN CCL20 MAP1LC3B CA5B RGS2 FKBP14 CD274 GALC COX7B RGS3 UBE2E2 CYSTM1 CHMP2A FNDC3B HLA-C FOSB LGALS3BP ATP13A3 NBR1 SLU7 FOSL2 DNASE1L1

Column: 12935_2022_2542_MOESM7_ESM.xlsx-MET_GS-Unnamed_13
Genes (132): PAXIP1 RBBP6 LRRCC1 TUBD1 PPRC1 CHRNA5 EIF4A3 TAS2R19 SUV39H2 KIF15 SERTAD4 PPID CUL3 EDRF1 TMEM184C PDE3B PHTF1 SMC2 DENND2A TMEM138 CUL1 DRGX NSUN6 UHRF1 SACS E2F8 SPATS2L UBN1 SYNCRIP ATAD5 AGGF1 MDN1 MGME1 ABCE1 POM121 SUZ12 PPP6R3 REV3L PRKACB TRMT10C CDC25A ALMS1 CLSPN SNRNP35 ANKRD36B RFX7 CILK1 USP9X N4BP1 FUS RIC8B TCERG1 H4C2 KIF11 YLPM1 ARHGEF10 ZNF197 DHRS13 FBXO43 GPATCH4 FEN1 CHAF1B RIF1 ASPM NCOA6 ANKRD36 PHF14 SLC35F5 SLC25A13 NUP214 SNRPD1 NDUFA10 CCDC88A DHX9 TIMM21 MPHOSPH8 AMD1 EML5 SLC10A5 SFPQ POLE DNAJA1 H4C5 MKI67 CDK13 ZDHHC3 RHOU PUS7 ESF1 ZHX1 RBM45 STXBP5 PHAX PCNA ZNF718 ANAPC7 BRIP1 NAIP NSUN2 NT5DC2 PCNX3 YEATS4 TRMU NKRF TM2D3 PDSS1 H4C8 HSPH1 FAM111B TAS2R14 ATPSCKMT TAS2R10 CCT6A CDHR3 MTERF2 SOS1 PTK2 KPNB1 CCDC138 NEXN TRAPPC12 SAFB LMNB1 WDR76 MCM3 SMCHD1 CTR9 FNTB SLC12A2 TASOR LRRC37A3 POM121C

Column: 12935_2022_2542_MOESM7_ESM.xlsx-MET_GS-SAM
Genes (142): HSD17B7 IL1B MAN2B1 PELI1 CXCL8 GPX4 SOD2 BCLAF1 MAP3K7CL MZT2B TPM4 AKR1B1 STK17B VGLL4 LIPH DDIT3 SERPINA1 ELP2 STK4 CXCL3 ASB1 CFB C3 ALDH2 RGS3 IL6 BLVRB METRNL OSER1 PLAUR PHLDA1 BRK1 ADPRM JMY CYSTM1 GALC YPEL2 ICAM1 SNAI1 POLR1D TBC1D15 CSRP1 MAPRE3 MYADM IFI6 LMBR1L ST3GAL1 LIF GABARAPL1 ZNF277 CXCL2 IDH2 PTH1R PMAIP1 SAA1 RNF19A WDR48 TJAP1 NFKBIZ UBE2H PER1 UBALD2 CXCL1 CSRNP1 HK1 PLEKHA2 SRGN FOSB EAF1 ALDH7A1 BCL6 NR4A2 ADAMTS1 PROCR ARFGAP3 PTX3 RGS2 LATS2 SAT2 ERN1 MAFF PIM1 CCNG2 SIAE DPYD PELI2 ZC3H12A IL1RAP CCN1 CLK4 MFGE8 RUSC2 TM4SF1 JUNB SDC4 DXO DDIT4 CCN2 NBR1 PPDPF MAP9 CCNB1IP1 HEATR6 MYCBPAP MTMR3 NAMPT RRAS NR1D2 TNFRSF10B ATP6V1F ATF3 EIF4A2 SAA2 EPHA2 UBA6 DGKD YAP1 CSF3 COG5 MZT2A PFDN5 C1S PLK2 HES7 FKBP14 NOCT CD274 IER5 SLC25A37 PVR WDFY2 PRKAB2 TSC22D3 PPM1B NFKBIA CTSH FOS LCP1 EPGN FGD6 ECSCR ITPRIP

Column: 12935_2022_2542_MOESM7_ESM.xlsx-MET_GS-Unnamed_41
Genes (85): EML5 ZNF107 ASPM BRCC3 PDSS1 CLSPN TRMU FAM111B ANKRD52 TAS2R10 MDN1 EXT1 H4C14 H4C15 BLM TAS2R14 GEN1 PHTF1 GPATCH4 SUV39H2 FEN1 E2F8 MCM3 CILK1 LRIF1 YLPM1 NEXN SNRNP35 PHF20L1 SKP2 FBXO43 RBBP6 CCDC88A ARHGAP11B SYNCRIP H4C8 FBXO5 GPR75 TTF2 ANKRD36B NSUN2 KIF11 NT5DC2 CDK13 NSUN6 FUS LTV1 HSPH1 NAIP ZNF780B TRMT10C LMNB1 PDE3B SMCHD1 BRCA2 TUBD1 BRIP1 KIFBP POLA2 WDR76 CDHR3 N4BP1 PPID PHF14 ERCC6L2 MTERF2 SFPQ PHAX PAXIP1 UHRF1 ZHX1 H4C5 EDRF1 ATAD5 SLC10A5 ANKRD26 DNA2 MCM10 TM2D3 CHAF1B ANKRD18A TRAPPC12 GABRE DNAJA1 ZNF718

Column: 12935_2022_2542_MOESM7_ESM.xlsx-unique_genes_MDA_2DG_vs_MDA_CTR-TAC
Genes (167): NEDD4 NRSN2 CAMK2N2 ABL2 TLCD3A ATP13A2 SYNJ2 PHYHD1 MOB3C NME6 GJB3 SLC35E2B FLNB TLR4 TCEA2 TMEM255B XBP1 VPS51 GPR17 LAMB2 TCIRG1 VEGFC DOCK4 MEPCE PCDHB10 SERF2 TTC17 EPS8L2 FMNL3 AGA PC LZTR1 TIMM9 STPG1 SLC25A6 SH3KBP1 ZBTB45 PINLYP SMDT1 PRSS23 DHRS12 EBF4 PAQR6 RCAN3 PTPN23 HECTD3 PCBP3 EEIG1 SLC37A1 UNC93B1 MAT2A LACC1 INPP1 MYD88 PRNP FN1 PSAP IRF2BP2 ASIC3 ICA1 ATOSB ALOX12B FILIP1L SLCO4A1 MAGI1 TRIM8 CCDC92 OPTN OSBPL7 CD59 GREB1L CARD6 SLC10A3 ZNF311 ZNF81 TP53INP1 SPTLC3 FBXL14 GFPT2 FAM114A1 FMNL2 IL15 ITGA2 ITPR3 LRATD2 LMO4 E2F5 TMEM154 PPFIBP1 TSACC MGAM2 HDAC10 NIPAL2 IL7 ZNF114 BCAR3 NAV2 PAPPA2 SERINC2 ERMAP CDH4 SHISA4 ATP8B1 NPAS2 CYP4V2 CATSPER1 RASGRF1 SMIM19 KLF5 TRIM27 ARMCX6 CD58 PDCD1LG2 CCNDBP1 ZYX SLC67A1 SLC22A4 PKIA MROH1 ILK BMERB1 SMAGP TRAM1 DENND6B QTGAL FMO5 EHD4 SLC39A13 TMEM106A ITGA3 SLC38A7 PKIG P4HA1 TMEM150A TLR3 ATP6V0A2 ARRDC4 EHD1 NMI EPHB2 SOX9 HMGA2 COL27A1 TMEM222 CD151 MKNK1 BBOF1 STX5 PTRHD1 TANK ALOXE3 SNAI2 NAGK RETSAT MALL TRIB2 NAGLU IDUA SH3TC2 SLC9A1 NPEPL1 MEIS3 SAMD5 ACVR1 DLGAP4 CHPF PGAP6

Column: 12935_2022_2542_MOESM7_ESM.xlsx-unique_genes_MDA_2DG_vs_MDA_CTR-Unnamed_10
Genes (54): MLLT11 PASK CTSV GAGE10 PRAMEF2 MYOM2 PRR3 FANCD2 FAM153A CENATAC ENKD1 SEMA3E TOX2 EDEM1 HMBS POGZ TP53I11 NCAPD2 KRT80 CEP97 TUBA3E KIF2C HES4 EPPIN-WFDC6 CCDC54 TUBA4A PIR HMGN5 MUC12 APOE AP1M1 RIPOR1 FAM133B ZNF738 MNS1 COQ3 UBE2S SNX32 RIBC1 MATN2 UCP2 SLC38A8 TCEAL5 APCDD1 FFAR1 FSAF1 CD1C HNRNPCL4 SUPT20HL2 OR52K2 SNRPA1 RAB9B ING3 RFC3

Column: 12935_2022_2542_MOESM7_ESM.xlsx-unique_genes_MDA_2DG_vs_MDA_CTR-SAM
Genes (158): SLC22A4 RNF170 SLC33A1 PHC2 SLC2A6 EML6 PINLYP ANKH SERINC2 TCEA2 OPTN ZYX MEIS3 CCDC92 ASIC3 FMNL2 CA13 MSRA XBP1 TMEM255B FILIP1L SLC39A13 UNC93B1 COL6A1 LMO4 BBOF1 NMI PGAP6 GFPT2 HECTD3 SLCO1B3 ABCA3 QTGAL ELOF1 TCIRG1 MICAL2 TNC PLXNA2 TRIB2 EEIG1 NPAS2 COL27A1 NECTIN2 DHX34 SLC25A6 HDAC10 TBC1D17 VPS51 MAVS TMEM150A TANK SMIM19 IGFBP4 ITGA3 AGA CD58 MEPCE PLEKHG4 PLEKHA6 TLR4 PIK3R2 CHPF WIPI1 TRIOBP JOSD1 FLNB COL13A1 MOB3C TTC17 SLCO4A1 TMEM63A ATP13A2 FLNA TRIM25 PCDHGC3 PAQR6 FAM114A1 PAPPA2 GTF2IRD2 VEGFC NAGLU ALOXE3 VAMP2 HGSNAT C11orf68 SOX9 NDE1 EBF4 KIFAP3 DOCK4 ATP6V0A2 TPBG TMC7 GPR17 STPG1 HMGA2 SLC67A1 SYNJ2 EXD2 CSRP1 LY96 HM13 TMEM154 ABL2 BCAR3 NIBAN2 PHYHD1 CARD6 LAMA1 CAPRIN2 ZNF81 CCNJL SMAGP CATSPER1 PPP2R5B SCAMP4 ZBTB1 ZNF185 NIPAL2 ICA1 GSTK1 DNASE2 DENND6B DLGAP4 ITPR3 INPP1 PTRHD1 ADGRE5 VPS26C SLC35D2 SLC37A1 CDH4 TMEM143 SH2B3 IL31RA CSTA FMO5 ZNF114 OSTF1 EHD1 SPTLC3 PCBP3 CD59 ASPRV1 ATP8B3 SLC35E2B MGAM2 ERMAP TM4SF19 CYP4V2 RASGRF1 PLXNA3 TSACC TRIM27 DHRS12 DYSF EPB41L4A PELI3

Column: 12935_2022_2542_MOESM7_ESM.xlsx-unique_genes_MDA_2DG_vs_MDA_CTR-Unnamed_30
Genes (6): RIBC1 SEMA3E UCP2 JAZF1 SIDT1 PIR

Column: 12935_2022_2542_MOESM7_ESM.xlsx-unique_genes_MDA_MET_vs_MDA_CTR-TAC
Genes (478): GRINA INSIG1 B4GALT4 ITGA6 SCAMP1 GOLPH3L GAB2 TAGLN3 MFSD6 CCDC28A MKRN1 MAP3K13 THRAP3 MAPT KISS1 PLD6 AHR TTC23 SNX33 IGFBPL1 IL13RA1 CSTA RALB GOLGA4 NFIL3 RPL22L1 STK17B CLK1 DLC1 CNOT8 ZDHHC8 ZBED11 NLRP1 H1-10 TSC22D3 FBXO3 RBFOX3 PFDN5 H1-0 ITGA5 RORA MEF2D ZFP36L1 BLVRA CHRM3 BTN3A2 ARPC3 KLHL24 PLAC1 DSTYK FHL2 DMAC1 PNPLA8 RETREG3 C11orf68 CDKN1B NOL4L UIMC1 SEC61G PPARG HBEGF R3HDM2 RBM24 BET1 LTBP4 MRPS5 ZFP36L2 PRTG ALDH2 GATA2 TRAPPC4 FAM110A UHRF2 RPS3A CA9 CTBS USP2 LPCAT4 ERAP1 SPRY2 LIPH IL12A FIGN POFUT3 MID2 MRPL34 CSF2 EFNA1 SSPN NIPSNAP1 MXI1 TAP1 RARB CELF2 TMED1 ERICH2 DGLUCY MDFIC GPX4 ARID3B OSR2 LDOC1 UGCG FBLN5 ACSS3 SELENON IRF1 RNF123 SNX5 TCF7L1 ANKRD37 POLR3D BLOC1S3 DHRS7 LYST BSDC1 MLLT11 TBCA NFYA CHRDL1 SERTAD2 TDRKH PIGV PLEKHA2 TEF CPEB2 TNFSF12 ST8SIA4 CUX1 IFIH1 GNAZ C9orf72 BLVRB TM7SF3 DNMT3B RAP2C USP3 F11R MPZL2 DEF6 POU2F1 BNIP3L PROS1 PDLIM1 GALNT3 WDSUB1 ID1 TRABD2A PML RAB6B ESRP1 VAMP8 GALNT6 CTTNBP2NL SACK1B HADHB CSNK1E JMY GRPR METRNL PER3 DDT NCEH1 TMEM238 NPC1 CAMK2D BDH2 CNKSR3 RPL7A TPD52L1 CDR2 TGOLN2 CHMP1B ARMH4 RFPL4A ZDHHC1 BEX5 XPO7 ETS2 ALDOC INO80D SEZ6L2 TMEM91 WDR59 CARD19 SLC25A1 HAGH COX10 GRAMD1B LRP1 LIPG WBP2 PDE4D ZNF697 OSTF1 ABCA1 C1orf52 MIDN RTN2 BACE2 UVRAG NAV1 TSPAN13 VPS33B ACOT13 STX7 TBC1D10A CRTC2 LRP2BP WWP1 NFKBID BMAL1 DPP4 PTPRO TSC22D2 CKAP4 ARL6IP5 RIN2 MYH9 TCEA3 CHCHD10 FOXN3 ASIC1 OTUD1 BLOC1S1 KDM5C CISH MIEN1 TNFRSF11A TRPT1 FXR2 PDGFA CAPN1 ROPN1L KLF3 GEM RPL36A NR1D2 PLAG1 GABARAPL2 FOXK1 MYO6 TNFRSF10B VAPA ATRX MYEF2 LIF COG5 PPM1K PNPLA2 SAMD4A CCN1 ZNF25 DEPDC7 RFFL MFGE8 SIPA1L1 DAB2 RSRP1 SGTB WFDC2 CCBE1 CLK3 CNBD2 IL17RE AOC2 RSRC2 NKX2-1 IFITM1 DOCK2 PGM3 CERCAM NR4A1 ZFHX4 C12orf76 ARHGEF26 ING1 UBE2W CLDND1 STX8 SLC25A27 GADD45B TNIP1 NFKB2 CAPG DNAJC7 EPHA2 FAH PSMB9 BCKDHA DHRS1 DENND3 NNMT BUD31 SEC23A SLC1A3 GMPR POLR1H YOD1 PHACTR1 ACAD11 ATF7IP TMEM167B STARD4 FEZ2 CRAT RNF169 CHMP5 TTC39B MYADM OSER1 ACSF2 GNS RNF214 HDAC5 TRIQK APOBEC3D GPR75-ASB3 MED12 NFKBIA NFE2L2 MLXIP PCGF1 CCL2 PPARGC1A PSMC6 FBXO36 ZNF532 ARMCX2 TMEM59 GKAP1 RFPL4AL1 HEBP2 LEMD2 HLTF TCEAL4 RNF44 MORN4 COX17 TTLL3 ZNF143 VPS41 OSMR LRRC75B PDP2 ORAI3 SRPX LATS2 ECSCR ZBTB5 STEAP2 DLG4 CDK7 PIM3 PTAR1 ACSS2 MSMO1 NDUFA2 BMP2 HCFC1R1 INPP5B ARG2 CSRP1 SNRPD2 DRAM2 S100A13 STK17A AK3 KLHL36 RGS9 SP6 PHLDA1 CCNL1 ZNF184 FHIP1A HEATR6 CSF1 SERPINB9 SLC11A2 VPS8 PNPLA7 HSPG2 NISCH HNRNPK RBMS3 TRAF3IP2 SAV1 POGZ LSM6 EPS8 ADPRM ARLN PCGF2 GPCPD1 PITPNM2 FBXL5 ADA VAT1 ARL5B EZH1 TIAL1 NAP1L1 BTN2A2 OGA LCA5 COMMD6 SINHCAF ETV6 ST3GAL5 RBM7 RAD1 CORO2A NUP210 MAN2B1 JUP CACNB4 LGALSL SIAH2 BACH1 CAMLG SATB1 BIRC3 BCAT2 GRAMD1C SPIDR TP53INP2 TTBK2 CACNA1A NQO1 DBP C6orf136 CREM CMTM7 CRY2 TMEM53 TOMM7 CEBPB NEDD1 B3GNT3 KLHL15 S100A3 HMSD CDS1 SBF2 RBM26 REL MPST CBFA2T2 GBP2 KLF9 TGFBR3 ANKZF1 MOGS WDTC1 HDIP1 NUAK2 B4GALT3 FAM8A1 P4HA2 OSBPL6 PLD3 FLOT1 SIX1 DEPP1 ARHGAP17 SP110 AMN1 ERAP2 MSL1 ATXN1L NRP2 CD55 DCTN3 TBC1D30 ZBTB10 HINT3 IFI27 PHF21A
